Paper: PMC9437110
Gene lists read by software from the paper's tables and supplementary files (Rummagene). Names were converted to human gene symbols, whatever the organism studied; row order is not kept.

Column: JGP_202213179.nxml--Segment
Caption: the epithelial Na channel (ENaC) in the connecting tubule (CNT) and collecting duct (CD; **Table 1**)  Molecular identification of renal transport proteins implicated in Na+ and K+ homeostasisPTKir4.2/5.1TASK-2TALHROMKKir4.1/5.1KCC4CLCKbDCTCD/PCCD/ICAE1BK
Genes (8): DCT, F2, KCNJ1, KCNK5, KNG1, SLC12A7, SLC4A1, TALDO1
